Paper: PMC10808913
Gene lists read by software from the paper's tables and supplementary files (Rummagene). Names were converted to human gene symbols, whatever the organism studied; row order is not kept.

Column: mmc3.xlsx-Hoja1-Table_S2_Normalized_expression_of_heterotopic_bone_samples_and_bone_from_healthy_control_In_addition_log2FC_values_between_comparisons_are_also_provided; mmc4.xlsx-Hoja1-Table_S4_Normalized_expression_of_skin_samples_from_the_patient_and_skin_from_healthy_control_In_addition_log2FC_values_between_comparisons_are_also_provided
Genes (770): PLA2G4E, NODAL, PPARGC1A, BIRC7, NFKBIZ, LIF, HSPA1A, CSF3R, NCOR1, IL12RB2, MRPS5, TGFB3, CHAD, CCND1, KMT2D, BAX, INHBA, IL5RA, RRAS2, DNMT3A, SOX17, CEBPE, CDH1, HSPB1, MSH2, ETV7, ARNT2, RPS6KA6, NTRK1, GLI3, MAPK8IP2, FOXL2, PRKCG, HMGA2, CAPN2, STMN1, FGF10, DUSP2, CREB3L4, AKT3, IFNA17, SPOP, DLL4, FGFR4, ACAD9, CASP7, MLH1, CACNA1C, WNT16, FGF3, RFC4, IDH1, CACNG6, GNG4, JAG2, DUSP8, SOS1, CHEK2, TIAM1, ID4, NOL7, CDK2, IL24, BMP6, MCM4, IDH2, RASAL1, DAXX, PCK1, EFNA5, EFNA2, BRCA1, COL4A5, DNAJC14, CUL1, FGF20, FANCB, SYK, LIFR, NRAS, CCR7, MAML2, SMARCB1, ID1, NSD3, SF3A3, LRP2, FAS, FLNA, PLCG2, EPOR, WNT4, CRLF2, IL13RA2, WT1, NGF, CACNA2D1, FOSL1, LAMC3, EGFR, SMC3, CACNA1E, MAP2K6, IL6, PAX8, COL5A1, PAK5, E2F1, PRKX, MFNG, SHC2, WNT10B, FZD9, PBRM1, ITGB7, RPA3, TNFAIP3, IL3RA, GNAQ, CACNB4, PRKCB, IL20RB, CREB5, FGFR2, DNMT1, PRKACG, KMT2C, BCL2L1, SHC4, TNFRSF10A, RNF43, ABL1, FGF21, BIRC3, PKMYT1, COL2A1, FGF9, CARD11, PDGFRB, LFNG, CALML3, COL1A2, IL2RB, COMP, ZKSCAN5, FGF1, GRIN2A, PITX2, NOTCH2, MDC1, SMC1B, RXRG, BRAF, IKBKG, CACNA1D, PLA2G3, CDC7, PIK3CD, PTCH1, KDM6A, FGF18, IL10, GATA3, ALKBH2, SETBP1, CCNE2, IGF1, RAF1, PIAS1, WNT3, IL1R2, USP39, MAP2K4, MAP3K12, SFRP1, BDNF, IL12B, CSF3, FLT3, PBX1, AXIN2, TP53, ITGB6, NFE2L2, SFRP4, VHL, CALML6, TRAF7, GZMB, MLLT3, E2F5, TSLP, ANGPT1, HMGA1, CCNB1, MAP3K13, MED12, HDAC1, CXXC4, GPC4, TLK2, PBX3, FZD7, FASLG, LAMB4, PPP2CB, CASP12, SP1, TBL1XR1, INHBB, CEBPA, CNTFR, KDM5C, CDKN1A, PLD1, PIK3R3, BAIAP3, ACVR2A, OSM, CACNA2D3, SHC1, PTPN5, DKK2, CBLC, PAX5, SMAD4, GADD45B, PDGFD, DUSP6, CCNB3, COL4A6, MAPK9, SGK2, ITGB3, MET, PLCB4, TNFRSF10C, LAMA5, TCF3, PPP3R2, PIK3CG, MYB, CD19, ACVR1C, HDAC4, PPP2R2B, ITGA8, SSX1, TET2, GRIN1, ITGA6, HSPA6, PLCB1, BNIP3, RIN1, SF3B1, ACVR1B, IFNA2, CCND2, COL27A1, IL1B, GNG12, MAPK10, SRSF2, MYC, STAT1, TLR2, STK11, MSH6, PTTG2, FN1, APH1B, COL11A2, FZD3, POLB, PRKDC, ENDOG, HDAC11, THEM4, TNC, ITGB4, MAP3K5, WNT2B, CACNB3, POLR2J, MAP3K14, SMC1A, PRKAR1B, ATRX, NBN, WNT7A, CAMK2B, LTBP1, BID, DDB2, LEFTY2, IL1RAP, CCND3, RBM45, IL12A, FOXO4, PDGFRA, ARMH3, DDIT3, COL4A4, PLCE1, ERCC6, HSPA2, EZH2, PIM1, HES5, TFDP1, COL3A1, CDKN1C, RASGRF1, PCNA, MAP3K1, IL23A, BMP5, SMAD9, CDC6, HSP90B1, UBE2T, DUSP4, PRPF38A, TGFB1, TNFSF10, IRS1, MTOR, PHF6, DUSP5, SPP1, FST, FGF16, NOTCH3, JAK3, CDK4, TGFB2, IL7R, NSD2, EP300, FBXW7, NTF3, FGFR1, BMP8A, RPS27A, NUBP1, COL1A1, ETS2, MAPT, NOS3, PDGFA, CYLD, MMP7, THBS4, RHOA, STAG2, COL6A6, PLA2G4F, FGF11, XPA, ARID1A, RAC1, TSHR, CACNG4, FOS, EFNA3, PRKAR2A, MAD2L2, ALKBH3, POLE2, AMH, IKBKB, SUV39H2, DLL3, CACNA1H, FAAP24, ATR, ERBB2, FGF5, WNT5B, TLR4, FLNC, HRAS, MAPK8, ZBTB32, FANCC, ERCC2, PRKACA, MDM2, SKP1, GRIA3, H3C8, PRDM1, EFNA1, MMP9, PDGFB, POLD1, GNG7, PAX3, GRIN2B, NTRK2, PPP2R2C, ZIC2, HDAC2, BMP4, DTX1, STAT4, CTNNB1, PIK3R5, MCM7, MNAT1, FGF8, MAP3K8, TGFBR2, MYD88, EYA1, ZNF143, DDX50, VEGFD, PLA2G4C, CDKN2B, FGF17, WNT11, PLAU, IL11RA, CASP3, FZD8, FUT8, RPS6KA5, CD14, IGF1R, FGF14, FGF12, PGF, MTMR14, CACNA1G, IL19, ITGA3, IL2RA, COG7, CNOT10, ZBTB16, ATM, CACNG1, MAPK3, CSF1R, CACNB2, SFRP2, CDC25C, AMER1, LEFTY1, CREBBP, CDKN2A, FGF19, BRCA2, HHIP, PPARG, EIF2B4, PRMT8, SMAD2, CCNA1, RAD50, SOX9, CDKN2D, IL7, DTX3, CDC14B, HELLS, BRIP1, RAC3, CBL, FCF1, SIN3A, CC2D1B, B2M, PTCRA, TNF, RASGRP1, SOS2, H2AX, NOTCH1, TMUB2, APC, CDKN1B, NPM2, PIK3R4, HOXA11, GADD45A, WEE1, PROM1, CALML5, IL11, UTY, PAK3, SPRY2, FEN1, THBS1, MECOM, CCNA2, HDAC3, PLA2G4A, NFKBIA, FANCA, ID2, PIK3R1, DDIT4, ZNF384, MAP3K20, EPO, IL22RA1, CREB3L1, AMMECR1L, NSD1, IFNG, RB1, H3C2, FANCL, PRLR, CDC25A, FGF13, IL1R1, CCNE1, SKP2, EPHA2, CSF2, GDF6, DLL1, RUNX1T1, PTEN, PIK3CA, CDC14A, POLD4, BMP7, PRKAA2, HOXA10, WNT6, MAPK1, PPP3CB, PLA1A, HDAC10, NF1, SPRY4, POLR2H, NPM1, GATA2, SLC4A1AP, RAD52, SMO, EDC3, TSPAN7, PML, MAP2K2, FGF6, CASP8, IL3, PRL, MCM2, H3-3A, GLI1, ITGA9, CACNA2D2, GRB2, MPO, LIG4, DTX4, H3C10, PRKAR2B, MPL, CD40, PTPRR, DUSP10, IRAK2, NOG, FGFR3, HGF, AKT1, VEGFC, MUTYH, IL13, NGFR, BCL2, DKK4, ZC3H14, GNAS, IL15, TRIM39, SMARCA4, CASP10, TNR, SIX1, EGF, SFN, GTF2H3, ETV1, ETV4, ALK, BAP1, PLA2G2A, RAD21, U2AF1, NASP, SIRT4, RASGRP2, PPP2R1A, BCL2A1, CNOT4, GAS1, BAD, RAC2, ARID1B, HES1, BAMBI, LAMA1, SOCS3, CLCF1, WIF1, AFDN, FGF4, TTC31, LEP, RASA4, MRM2, NR4A1, TNFRSF10D, DHX16, IRAK3, SOST, JAK1, LEF1, UBB, PIK3R2, SETD2, BCOR, KIT, JUN, MAPK8IP1, MAP2K1, CXCL8, AGK, GATA1, STAT3, JAG1, LAMA3, IL23R, TCL1B, CDK6, HDAC5, CIC, SHC3, AKT2, RELN, IFNA7, RUNX1, PLA2G10, ITGB8, TNN, NKD1, NR4A3, IBSP, CACNA2D4, TLX1, HHEX, VPS33B, GADD45G, TNFRSF10B, FLT1, CCNO, HOXA9, WNT10A, IL20RA, COL4A3, VEGFA, FGF7, MYCN, RASGRF2, POLR2D, FZD10, TMPRSS2, TPO, RBX1, FANCF, SOCS1, FZD2, FANCE, GNA11, CDKN2C, KRAS, MLF1, XRCC4, NFKB1, MMP3, PLAT, IGFBP3, LAMB3, GSK3B, LEPR, PIK3CB, JAK2, TCF7L1, FANCG, KITLG, EIF4EBP1, HNF1A, KAT2B, IL22RA2, WNT2, PDGFC, LAMC2, CHUK, TTK, MEN1, CASP9, ERCC3, SOCS2, PLA2G5, NUPR1, ARID2, MGMT, DKK1, FGF2, NTHL1, NUMBL, GHR, KLF4, PPP3R1, AR, SPRY1, RET, COL5A2, HDAC6, WNT7B, BMPR1B, NF2, RELA, H3-5, FGF22, CHEK1, FGF23, PRKACB, AXIN1, TSC1, SAP130, PTPN11, GPATCH3, PPP3CA, PPP3CC, LAT, BMP2, ITGA2, COL11A1, NFATC1, PRKCA, FUBP1, RFC3, COL24A1, MAPK12, IL1A, HPGD, MCM5, IL6R, CDC25B, GNGT1, SMAD3, RAD51, ZNF346, ASXL1, CREB3L3, WNT5A, ITGA7

Column: mmc5.xlsx-Hoja1-Table_S5_Differentially_expressed_genes_between_blood_samples_from_the_affected_and_the_non-affected_POH_patients_considering_a_probability_cut-off_point_of_0_95
Genes (666): RPS27L, CAMK4, PTMS, RDH14, INKA2, HSPA1A, CCL5, CHIC1, PHOSPHO1, TSLIG2, LAG3, LCN2, ZNF280C, GP9, MOSMO, TAS2R31, LY96, R3HDM4, KLHDC1, TRIAP1, TMEM176B, NECTIN1, SMIM24, GPR82, BAK1, ZRANB2, EIF5A2, SPNS3, RSPH14, NATD1, PARVB, ERAP2, RPL26, ANKRD50, ZBED2, ATP6V0C, RAB8B, ALPL, SH2B2, ACRBP, KRR1, ANKIB1, MAP4K1, PSMB5, RPL22L1, TIMP1, FHL3, USP18, UBTD1, DNAJB14, DYSF, PEAK3, SIGLEC1, MMP9, ORM1, ZBTB26, IFI44, RBM38, NRAS, TMEM88, KIF18A, ITGA4, ZBED11, PTCRA, TMTC3, RICTOR, CCL23, NUAK2, SMIM30, ABHD4, SREK1IP1, BCL3, ZNF143, COXFA4, TAF9B, SPINT1, XAF1, BARD1, ARAP2, PPP1R15A, ADAM8, NFE2, MRPL39, ETAA1, CPPED1, H2BC11, TC2N, CDC27, RAP2A, BANK1, TIGD3, YIPF5, DGAT2, ZNF385A, TRIM22, UFL1, ZNF708, CLDN9, ISYNA1, PYROXD1, CD2AP, PPP4R2, TST, GALNT1, ZNF22, ELL, BDH2, SLC45A3, GAPT, RLN2, TLN1, EEA1, SLC25A40, SMIM5, FSCN1, CLEC4D, CASD1, ANKRD49, ZNF680, SLC4A1, CPA3, CDC42EP2, NLRP6, MBOAT7, TSPO, RAB3D, PKN2, SCRN3, DSCC1, SPARC, MAGOH, CUL5, PREX1, OIP5, MPO, NCF1, LMBRD2, MOB4, TMX1, HNMT, ABHD10, SESN3, MMP8, SERPINA1, THBS1, OR2W3, CXCL5, MFSD2B, SLC24A3, KBTBD8, INPP4B, TMCO1, ZNF780B, AZU1, TTC39B, UBA6, CSF1, RPS15A, ZNF654, GPR146, NEK7, JSRP1, NUS1, TEKTIP1, CHMP5, IFNGR2, TMEM119, CLIC4, SLC19A1, SIGLEC8, PADI4, CYP27A1, HSP90AA1, CIAO2A, PTPN4, IFNG, MINDY1, RANBP6, CEACAM8, GATA1, FAM3C, PDLIM7, TNFRSF10C, OPRL1, NUDCD2, MRPL32, RPL7, COMMD8, CEBPE, CXCR1, IMPDH1, TMX3, STAP1, RHOG, MRPL47, LOC122455342, PPP1R18, LRRC70, RPL31, ABCE1, PAIP1, PYCARD, SEC62, ATP5MK, PET117, ARL5B, ELOVL4, LITAF, GMPR, BORCS7, COTL1, G0S2, PMF1-BGLAP, PPP2R5E, FUBP1, RPL21, ETNK1, INHBB, MALT1, JCHAIN, LSM8, RTN2, BBS10, ITGB3, HSPA13, ZNF292, GIMAP2, ELMOD2, ZNF480, PDZK1IP1, GPR171, SCN1B, EPSTI1, ORM2, DCUN1D1, FKBP8, COMMD6, DPY19L4, AGPAT5, RPL39, AGFG1, RBM26, PINK1, IKBKG, ANXA11, BCL2A1, NAA25, NRGN, WDR83OS, SMPD3, DYRK2, FPR1, DRD4, SRSF11, CABP5, PARP8, TAGLN2, FOLR3, RILP, TTC14, NUDT21, FTH1, SPC25, DEFA3, PHF5A, PRKCD, SPDYC, NT5M, TRIM58, DYNLT3, RNGTT, ADGRE5, SCARF1, THAP2, CRBN, FLYWCH2, ADIPOR1, ZNF506, H2BC12, PRSS33, PISD, CENPU, MRPL1, PI4K2B, ZNF354C, DOK3, SMIM15, ARL5A, VPS29, CFAP68, RPS27, PACSIN2, HINT1, SPI1, LTC4S, KPNA5, POLR2K, AGGF1, EIF1AX, TMEM91, LSP1, ALAS2, KLRC4, RPL17, SH3BGRL3, MOB3A, ANPEP, RNFT1, CHML, C2orf69, SRSF1, SCYL2, SKA2, EEF1E1, RARA, CLNS1A, PHC3, MYADM, CD69, TMEM168, ITGA2B, LSM1, IFI44L, NRBF2, OBI1, FPGT, MYL9, KDM6B, TREM1, COX7A2, HSPE1, ZNF681, DNAJC24, ZNF224, IMPA1, ADH5, GOLGA8N, KREMEN1, C3orf38, PLVAP, GATA2, LILRA2, UBE2V2, GPX1, PDK4, PI3, LY6G6F, LOC400499, SGO2, EVI2A, SNX4, ERH, KLRF1, CXCR2, HNRNPDL, CTDSPL2, RCAN3, TIGD1, TXNDC9, SFRP2, SLC38A2, PURA, ZNF141, COX7C, HDC, OR52N4, ERO1B, CFD, SNRNP27, TRMT13, GOLT1B, PHIP, HSPA14, NAB1, RNASE3, CXCL16, MAP7D1, PRRC1, H2BC4, RBX1, MX1, POLR1F, AOC2, COX16, ZNF823, THEM5, UGCG, ZBTB11, SMAP2, BASP1, KRT79, CLU, LY86, CA4, ZER1, SLC30A1, HAUS1, TRIM52, DNAJB4, G6PD, RIOK2, ST6GALNAC2, MRPL50, PF4V1, CMTM2, YPEL3, TGFB1, VAMP7, RPL34, S100A11, NOC3L, LRRC58, ORC3, CHI3L1, GPR174, OXER1, CCN3, HCFC2, PTGS1, CENPQ, PDCD10, NDUFAF4, KLF12, LYPD2, SCAI, GPR65, LRG1, H2AC14, UQCRQ, OAS1, MRPL13, TMEM158, BAG4, PILRA, IFT57, CXCL10, TYROBP, ENPP4, MS4A4A, PRKAR1B, TRIM59, PRIM1, WAS, SNAPC1, TFE3, ARAP3, EGLN1, DEFA1, CYP4F3, BMI1, METTL18, NPRL3, GFI1B, MZT1, ETFRF1, PGGT1B, CAPZA2, FAM91A1, ATG2A, ZMAT3, PGM2L1, CYP1B1, RBIS, KLHL15, PHC2, ARL14EP, FLOT2, MRPL3, COMMD3, CARNMT1, HOOK1, TRIM13, LUC7L3, ALG10B, ARGLU1, SLC43A2, VWF, PM20D2, OPLAH, H3C10, CCNT2, SH3BGRL2, PMAIP1, GOLGA8O, BTLA, TUBB1, MAD2L1, LSM3, CD52, FBP1, PRELID3B, COPS2, F2RL3, BLZF1, GPR153, TAF9, RAB20, U2SURP, MYBL1, CHMP2A, VASP, CABIN1, HPSE, AKAP11, TAF13, IFITM2, SNCA, STARD10, DPEP2, ZDHHC17, POLQ, MRPL34, HBA2, ZFP14, CDC37L1, CPQ, RWDD3, PPP1CC, PLAG1, PLPPR2, MSC, DENND4A, C1GALT1, MINDY2, TMPO, MDK, PTGDR2, HES1, CACNG6, PCSK1N, RPS17, SLC39A10, IFI27, HAUS6, TBC1D14, KCTD9, COL5A3, SRXN1, TNFRSF17, CKS2, ZNF441, NDUFS4, GADD45G, NINJ1, ADAM10, IFIT3, STT3B, HCK, LRFN1, MRPS18C, RPL26L1, NEK2, DEFA4, LRRC40, TREML1, UFM1, DGCR2, ALOX12, TALDO1, DCPH1, MYH9, FFAR3, NECTIN2, ABHD13, FXYD7, VSIR, CEPT1, OAS3, COX7B, MOB1B, NPAT, GNAZ, WASL, ZNF467, SLC6A8, SHKBP1, ELK4, DENND1B, KRCC1, PF4, CEP55, PLEKHF2, PRMT2IP, ZUP1, RPAP3, GPATCH2, RPL27, RASA2, TMED7, NIPSNAP3A, B3GNT8, IL1R2, RPA3, FOXN2, PANX2, DMTN, GOLGA8H, GNG5, CDK17, RBAK, TRIM61, ZBTB1, LINGO3, ZNF25, FUT7, YAE1, PANK3, IFIT1, CHAC2, OLFM4, C19orf33, CDA, RIDA, CLEC6A, PGLYRP1, P2RY10, RAB36, CAVIN2, CALM2, STARD4, LRRC25, SRSF10, PIK3C2A, ZBTB41, C5AR1, SLC25A39, CACNG8, ZDHHC21, CMTM5, PTPN2, RALA, NQO2, FBXO28, ADGRE3, B9D2, SUB1, B3GNT9, HBA1, TRAT1, JAK2, ITGA5, SNRPG, KRT1, FBXO22, YEATS4, POLI, TFAM, GON7, PDCD1LG2, SFN, ZNF41, SLC5A3, ALOX15, HBQ1, PRPF39, H3-5, THAP5, ZNF354B, AQP10, TGDS, WLS, C11orf58, KLF1, SHLD3, RNF2, SHLD2

Column: mmc5.xlsx-Hoja1-Unnamed_14
Genes (672): SLC4A1, RPL39, TMEM119, CACNG8, GOLGA8H, ORM2, TMX1, PF4V1, ERH, RPL26L1, WASL, TXNDC9, MRPL13, KPNA5, DCUN1D1, CMTM2, CXCL16, MT-CYB, TUBB1, CAPZA2, SLC25A39, RIOK2, NATD1, HSPA1A, TIMP1, PRSS33, ZBED11, CKS2, PLVAP, ANXA11, FXYD7, NUS1, KRCC1, ABHD4, PYROXD1, CXCR2, RAB20, PHIP, ADGRE3, C19orf33, CIAO2A, TFE3, H2BC11, PGLYRP1, RAB36, RPAP3, SMIM5, SLC38A2, PDCD10, ALOX15, FAM91A1, BAG4, PF4, ALOX12, TLN1, SCRN3, NOC3L, ALPL, CD2AP, KLHDC1, SRXN1, OXER1, PTGDR2, CLIC4, TAF13, ANKRD50, COX7C, VSIR, CD69, EPSTI1, RPL27, R3HDM4, FUBP1, MT-ND4, ROPN1L, LMBRD2, COMMD3, HCK, FUT7, CABIN1, PYCARD, HSPA14, MT-ND6, CEP55, COX7A2, TALDO1, POLR1F, RPS15A, PINK1, ZNF823, MRPL34, PPP4R2, ATG2A, CYP2D7, MALT1, ZNF441, TREM1, GPR146, VASP, OR52N4, ELMOD2, TNFRSF17, SIGLEC8, CTDSPL2, PKN2, TIGD3, THEM5, GPR171, DEFA3, C11orf58, GNAZ, RWDD3, MPO, IMPA1, GPX1, CCL23, DGAT2, TRIM61, PLPPR2, PTMS, GMPR, NUDT21, FHL3, AOC2, AGPAT5, SLC43A2, CALM2, DRD4, ETFRF1, ZNF467, CPQ, EEA1, MAD2L1, SERPINA1, SUB1, MT-ND5, TGFB1, JAK2, LRG1, IFI27, TEKTIP1, GPR82, STARD4, FTH1, HBA1, FAM3C, PPP1CC, CD52, PRRC1, SREK1IP1, NEK2, RBIS, NLRP6, CDC42EP2, SCYL2, ZBTB41, C1GALT1, HBA2, RNASE3, PISD, VAMP7, RBX1, ZNF224, LRRC40, KLRC4, CASD1, RBAK, ADAM8, KIF18A, CMTM5, CAMK4, RPL21, SNAPC1, CYP27A1, OR2W3, GIMAP2, LY86, COXFA4, CAVIN2, LY6G6F, CLEC6A, OPLAH, PRKCD, DOK3, NDUFS4, TMEM91, AGFG1, PADI4, YEATS4, IFT57, ABHD13, BAK1, OLFM4, FKBP8, CFAP68, FBXO22, SLC25A40, UBE2V2, RBM26, GOLGA8N, C3orf38, BORCS7, TRIM22, PLEKHF2, THAP2, RHOG, ZNF354B, INHBB, CHAC2, TTC14, DYNLT3, BLZF1, METTL18, ZNF680, ARL5B, IFIT1, TRIM52, MINDY1, CLDN9, PURA, CHML, WAS, CYP4F3, ARL5A, PRELID3B, CXCL5, CPPED1, CLU, FOXN2, PHOSPHO1, CDC27, RNF2, PSMB5, TMEM158, SLC19A1, PTGS1, PDCD1LG2, ELOVL4, RPL26, RPS27L, B9D2, TRIAP1, RPL7, TMEM88, TRAT1, GPR153, PANK3, EIF5A2, ADH5, TMX3, KLRF1, PI3, PTCRA, ERO1B, RICTOR, IKBKG, RBM38, SCN1B, RIDA, SPARC, SRSF11, KRR1, PRMT2IP, ETNK1, NFE2, ZNF506, MRPL32, ZMAT3, MOB4, LITAF, MT-ND1, ZDHHC21, RDH14, RNFT1, NIPSNAP3A, ZNF25, PI4K2B, NT5M, MRPL1, MFSD2B, RTN2, ZDHHC17, MDK, LRRC58, VPS29, ZNF22, SCARF1, SNCA, MSC, COL5A3, PPP2R5E, NRAS, SLC6A8, SPDYC, MYH9, MRPL3, HCFC2, SMAP2, PEAK3, ZRANB2, GP9, MRPS18C, ARL14EP, COPS2, NAA25, RNGTT, FBP1, KLF1, SNRPG, B3GNT9, UFL1, P2RY10, HPSE, ARAP3, LRRC25, FLOT2, ANPEP, AKAP11, BANK1, ATP5MK, ZNF280C, BDH2, HAUS6, CDC37L1, SH3BGRL3, MZT1, TGDS, SMIM30, IFITM2, DPEP2, GPR65, ZER1, RCAN3, HBQ1, ZNF780B, ZNF681, PDLIM7, ACRBP, CCN3, GPATCH2, ITGA5, CYP1B1, SH2B2, KLF12, POLQ, NUDCD2, LILRA2, CENPQ, IFI44, MMP9, DGCR2, SH3BGRL2, DNAJB4, TREML1, KLHL15, CXCR1, CUL5, TRIM59, THBS1, UGCG, KBTBD8, MBOAT7, TAS2R31, MYL9, BCL3, PARVB, NQO2, HNMT, UFM1, ITGA4, ZNF354C, DCPH1, OAS1, ZNF708, LSM8, VWF, SPC25, TYROBP, TFAM, LRFN1, GFI1B, PTPN4, PPP1R18, THAP5, BASP1, DENND4A, SKA2, SHKBP1, TAGLN2, HAUS1, RANBP6, TMEM176B, SHLD3, KDM6B, DSCC1, RPL22L1, CDA, TBC1D14, HOOK1, TIGD1, TRIM13, IFIT3, FSCN1, AQP10, ITGB3, PTPN2, ZBTB26, CARNMT1, U2SURP, S100A11, ZFP14, SESN3, LTC4S, DYRK2, PMF1-BGLAP, YAE1, MMP8, ENPP4, EEF1E1, EIF1AX, TRMT13, INPP4B, SIGLEC1, USP18, FLYWCH2, OIP5, ADAM10, C5AR1, CACNG6, MRPL50, GALNT1, H2BC12, SLC45A3, IFNGR2, TNFRSF10C, TMED7, TMPO, ST6GALNAC2, ELL, PARP8, FBXO28, STARD10, ZNF292, STAP1, NUAK2, CEACAM8, SFRP2, NPRL3, LY96, NDUFAF4, UQCRQ, CABP5, KREMEN1, MAP4K1, B3GNT8, ADGRE5, SLC24A3, NRBF2, TMCO1, CRBN, KRT1, MS4A4A, TTC39B, PM20D2, YIPF5, PPP1R15A, MOB1B, WDR83OS, H3C10, NECTIN2, FPR1, PRPF39, CCNT2, CLNS1A, RPL34, RPA3, PRIM1, ORM1, BBS10, AGGF1, TRIM58, RAB3D, ABHD10, ETAA1, CSF1, CPA3, LYPD2, IL1R2, RILP, GOLT1B, CA4, LINGO3, PHF5A, CENPU, PCSK1N, MAP7D1, FOLR3, GATA1, UBA6, NINJ1, PILRA, PDK4, COMMD8, TC2N, PRKAR1B, DYSF, TAS2R14, RPS17, SMPD3, MOSMO, UBTD1, MAGOH, ZBTB1, ZNF385A, PGGT1B, JCHAIN, SNRNP27, DNAJC24, DENND1B, YPEL3, PGM2L1, PDZK1IP1, CHMP5, DEFA4, ZUP1, ABCE1, KRT79, AZU1, NRGN, RLN2, LAG3, ELK4, PHC2, LCN2, MX1, STT3B, SMIM24, SMIM15, BTLA, LSM1, SLC39A10, SEC62, ZNF41, GOLGA8O, ATP6V0C, ZNF143, H2BC4, ADIPOR1, DMTN, GATA2, LSP1, ZNF141, POLI, LUC7L3, RPL31, ARGLU1, HSPA13, RASA2, KCTD9, CEBPE, PLAG1, WLS, CXCL10, BMI1, F2RL3, ITGA2B, H2AC14, G0S2, PIK3C2A, IMPDH1, SLC5A3, TMEM168, CEPT1, RAB8B, NECTIN1, TSLIG2, EGLN1, ZBTB11, NEK7, DPY19L4, INKA2, MOB3A, CFD, COX7B, H3-5, RPS27, ZBED2, ANKRD49, ERAP2, OBI1, BARD1, RARA, NPAT, SPNS3, G6PD, POLR2K, TAF9, LSM3, CHMP2A, XAF1, ALAS2, JSRP1, COMMD6, SRSF1, TST, SPINT1, RSPH14, FFAR3, GNG5, ISYNA1, SHLD2, SCAI, PET117, COX16, RPL17, MYADM, SFN, ZNF654, LRRC70, DEFA1, SPI1, TAF9B, HSPE1, PACSIN2, HES1, OAS3, TMTC3, PANX2, PHC3, HSP90AA1, CCL5, EVI2A, MYBL1, GPR174, CHI3L1, ARAP2, PAIP1, PREX1, CLEC4D, C2orf69, GADD45G, ANKIB1, CHIC1, FPGT, COTL1, DNAJB14, NCF1, HNRNPDL, SLC30A1, SGO2, ALG10B, IFI44L, BCL2A1, RALA, MRPL39, IFNG, GAPT, CDK17, SNX4, ORC3, ZNF480, GON7, HINT1, OPRL1, PMAIP1, MINDY2, HDC, NAB1, TSPO, SRSF10, RAP2A, MRPL47

Column: mmc9.xlsx-allTargts_miRNAs_Rank5-Unnamed_2
Genes (782): RGMB, QTMAN, CERCAM, FYCO1, PTP4A1, GPR137B, BTG3, VASH2, DNAJC27, PRR14L, RRBP1, SCN1A, GOLGA1, FLT1, RAB11FIP5, IL18R1, ZNF300, TBC1D8B, CAMTA1, CD274, TAOK2, KLF10, SS18L1, LDLRAP1, MICOS10-NBL1, PGP, NBL1, RBL1, PAK5, SASH1, GBF1, GABBR2, B3GALT2, PEG10, TIAM1, USP28, PFKP, RASL11B, WDR72, NMUR2, IPO7, KIF5A, RABEP1, PAFAH1B2, CHD5, SOSTDC1, PTGFRN, STRIP2, MAP3K12, CMTR2, NPAT, KIF26B, NCKAP5, CCDC71L, TMEM131L, SMPDL3B, ZBTB7A, TLCD3A, STK38, NR4A2, LYPD6, BNC2, EIF4G2, PLXNA1, STYX, TMEM25, VPS13C, COL4A3, LYSMD3, SPACA4, DTD2, SLC46A3, HTR2A, NHSL3, MMP3, TNRC6C, NWD2, TOLLIP, PTPN3, FASTK, PBK, IQSEC2, RBSN, USP46, MAPRE3, STC1, MAP7, MKNK2, RPS6KA5, CHP2, BMPR2, TSG101, CAAP1, RAB12, C2orf69, GNB5, CPLX1, MMP2, KPNA3, ANK2, MCHR2, TMCC1, JAZF1, PHTF2, PARP6, PTPRD, ARAP2, CEP120, RNMT, HECTD2, KPNA2, GABPB1, DCAF8, NFAT5, ZDHHC1, PTHLH, SLC49A4, PCDHA5, HP1BP3, BCL11B, RAB18, AGFG2, ZFYVE9, NR4A3, POU6F1, ORMDL3, PSD, ERI1, LHX8, FURIN, ARHGEF11, ZNF148, TTC39B, POLR3G, CALD1, LIMK1, RPS6KA1, SAR1B, WDFY3, PDCD1LG2, FGD1, MTMR3, ABCB5, SLC40A1, PRRG1, SYNGAP1, DKK1, CROT, PRAP1, ARMC8, PDE3B, EID1, ZHX2, PLS1, SLC25A27, SLC13A1, PPP6C, ATG12, SOX4, EEIG2, ANKRD9, ATL3, SPECC1, CTSA, PDGFRA, HMGA2, PAIP2, RCCD1, ATE1, SLC41A1, RASSF2, ULK1, SOX21, UBE2J1, SFR1, ZNF362, PIP5KL1, BRMS1L, KCNIP4, EEIG1, ATXN1L, LTV1, SYBU, VANGL1, C1orf185, CENPQ, ZNF236, COX8C, NFASC, PCDHA6, RBL2, TRIP10, DDHD1, OSBPL5, DPYSL5, ZFP91, SH3PXD2A, ANKRD26, MIA3, REEP3, KMT2A, FJX1, ARHGAP26, STAT3, ZFYVE26, ARHGAP12, NUP35, KATNAL1, PUDP, UNC80, PITPNA, INO80, MED12L, EGLN3, MFAP3L, E2F1, TMUB2, BAMBI, CMPK1, ABCA1, SULF1, KAT2B, AKTIP, ERVFRD-1, CDKN1A, ITFG1, USH1C, SMAD5, URI1, ACSBG2, GPR6, RNH1, GOSR1, DNAJC16, PLEKHO2, PLSCR4, FBXO28, FNDC3B, DMTF1, ARHGAP1, CCDC18, CCNG2, YPEL2, SEC23B, NEUROG2, PRRX1, CAPN9, EGR2, ELOA, RAB5B, PURB, RORA, INTS6, TRIM37, WNK3, SERP1, UBE2W, POLQ, FZD3, APBB2, SRSF12, MINK1, DERL2, SCN2A, DET1, NTN4, GIGYF1, ZBTB9, SINHCAF, ERBB3, SAMTOR, ST6GALNAC6, CADM2, F3, AADAC, DCBLD2, BTBD10, PCDHA3, GIGYF2, SRPK2, M6PR, CSRNP3, KCNJ10, TANGO2, CRIM1, TGFBR2, ZFPM2, CFL2, MKRN1, JAK1, KLHL28, PFN2, LRIG1, EFCAB14, RASSF6, RBBP7, MAP3K2, TNFRSF21, JPT1, EIF5A2, MASTL, NEUROG1, PTPN4, ITPRIPL2, DAZAP2, TMEM50B, SPRED1, DIP2A, MRGPRX3, MEX3D, LIN7B, YPEL4, DPYSL2, TSPAN9, MCL1, AUNIP, NETO2, RAB10, PLAG1, RSRP1, C2CD2, IRAG1, PAPOLA, MIMS1, ELK3, CXCL8, TNFAIP1, E2F5, PRR16, SIK1, TNFSF11, IRF1, MMP24, SLC16A9, SGMS1, AGTPBP1, CSNK1G1, SOS1, ZBTB18, ZNF597, PRR15, RNF38, TANC2, RNF6, DUSP2, ISM2, CLIP4, RORC, GPCPD1, ITPRID2, OSR1, NEDD4L, ASF1A, ZNF800, SEMA4B, LIF, HBP1, ACSL4, NRIP3, TENT5C, BTBD7, STK17B, RNF2, NRBP1, UPF2, SRSF2, BHLHE41, CREBRF, CHD4, ADHFE1, DAB2, PIP4K2A, GNS, SLC16A6, KDM2B, MYO1D, TAFA1, DYNLT5, FAM229B, KMT2C, SOCS6, NXPE3, PCDHA7, NKAPL, OLFM3, PPP1R21, RETREG3, CAMK2N1, ATP1A2, TBC1D17, LATS2, BACC1, VMA22, FGF13, AVPR2, DMRT2, ZNF282, VSX1, AHNAK, DORIP1, HYCC2, ZC3H12C, TMEM168, SLC22A23, RNF128, FAM13A, AHSP, EMSY, YOD1, ADAM9, KLF9, TMEM123, TRMT11, PON2, CREB5, JADE1, USP3, CNN1, KLHL2, TTC39C, PPP1R3B, CIC, LCOR, RP9, EZH1, FNDC3A, PAF1, UBE3C, ZNF217, ZDHHC5, KCNK10, RASD1, NSG2, OSR2, KLHL15, HAUS8, TLE4, GAB1, FRMD6, NCEH1, DENND11, SUCO, SGTB, KIAA0513, OTOP3, DEFA4, SLC17A7, ARHGAP35, CRK, SERF1A, CDC37L1, AKAP13, MAP3K5, SLITRK3, SFMBT1, CDC27, NIPA1, USP24, NHLRC3, ETV1, RB1CC1, RETREG2, WARS2, CCND1, NAGK, EPHA7, ZNFX1, CCSER2, TNKS2, TMEM178B, CHD9, CRYBG3, SLC24A2, JRKL, NKIRAS1, FIGNL1, SEPTIN2, FBXO21, HPS5, PKD1, SMAD7, PHF1, XRN1, MYCN, NBEA, PTPDC1, ARL4A, ARL4C, RAPGEF4, CRY2, PARD6B, PHF6, PRR9, CHRM2, LMO3, TOPORS, PBX3, CNKSR2, ST8SIA2, SUMF1, ZNF239, PXYLP1, TMEM167A, C1orf21, U2SURP, MAPRE1, SPOPL, TBC1D20, CASP8, EPHA4, UNKL, GPR63, CAPRIN2, SALL3, PPP3R1, FOXJ3, PCDHA4, LTB, SALL1, MAF, DENND5B, SNX16, HTR2C, BAHD1, FMR1, SEMA7A, RALYL, NOL4, SNX12, PCDHA11, TBC1D9, IKZF4, MAP3K8, ELAVL2, FOXL2, LPGAT1, P2RX4, TMEM64, KLF6, OXR1, ZDHHC9, ZNF512B, SNTB2, SOWAHC, BNIP2, MAGEA9, CFL1, METAP1, GMPR2, MYNN, PEA15, AMER2, STX6, FOXJ2, RALBP1, SGPP1, RPL35A, NCOA3, PEX5L, SQSTM1, CCL1, PKIA, MAP3K3, SLAIN2, OSTM1, TSN, LEPROT, FGD4, ZNF25, NPLOC4, PLCB1, CPNE1, DHX40, PKD2, PCDHA1, FOXP2, FAM13C, ZBTB43, RRM2, BUD23, CC2D1A, SACS, C9orf40, RND3, MAPK9, TANC1, COX7A2L, HMBOX1, SRSF11, CNOT4, DDIAS, SAP130, REST, WNT8A, IGF1, CHAF1A, HS3ST5, TUSC2, OCRL, ITCH, AHCTF1, UNK, VLDLR, WDR37, APP, SPATA6, RASGEF1A, UBE2B, RAP2C, KLF11, FNBP1L, ZC2HC1C, GNG4, CXCL6, GLIS3, TWF1, RGL1, FCHO2, ARHGEF3, ASB9, LDLR, LTAP1, MARCHF8, ARL8A, PHB1, TMEM273, RRAGD, KIF23, KLF3, OGDH, PPP2R2A, ZNF532, TRIM36, SLC2A4, SERF1B, TP53INP1, FGD5, TRIM3, CEP57, VPS26A, RHOC, JOSD1, SENP6, FBXL5, SMOC1, SUSD6, NAPEPLD, SORL1, UBE2Q2, CNOT12, UBC, HMGB3, HIF1A, FGL2, PDX1, SSH2, HSPA8, EREG, ZNF367, ANKRD52, ARID4B, MOSMO, MUC17, KLHL20, UEVLD, KBTBD8, FBXW11, WEE1, RAB30, TGFB1I1, CORO2B, RSBN1, GREB1, FAT4, CDK1, CD69, ATAD2, ARID4A, NEUROD4, ATG16L1, ATG7, NANOS1, ULBP2, F13A1, ENPP5, SHOC2, HLF, USP31, SFXN5, SAMD12, TRIP11, DHX15, EIF4H, CCT2, LAPTM4A, OTUD1, CYP7B1, FEM1C, LHX6, ATP12A, EDDM3B, L3MBTL3, PAFAH1B1, RAPGEFL1, C3orf38, TSHZ3, HNRNPA2B1, PKN2, UXS1, SPATS2L, EPHA5, MFN2, NPAS2, SMOC2, HABP4, TET1, LAMP5, ANKIB1, DNAJB9, VCPKMT, MAP3K9, SIKE1, CEP97, GABRA6, MAPK4, TMEM138, SSX2IP, TRPV6, DYNC1LI2, SESN3, MAP3K11, HEG1, MX2, RGMA, PKNOX1, KIF3B, ELK4, KIAA1191, FAM199X, MIOS, LAMA3, PCDHA2, TFE3, TM2D2, ZNF354A, CAPN15, ITGB8, ANO6, ZBTB4, DEDD, UFD1, KMT2B, TRAPPC14, PLEKHM1, PPP1R15B, LIMA1, SLC44A1, CNOT6L, KRT1, MRPS10, MIDN, TCEAL7, SERTAD2, TBC1D15, MAT2B, S1PR1, ABHD2, GPR137C, TAOK3, NPAS3, CYBRD1, TXNDC5, RNF114, FAM117B, BNIP3L, RAB22A, COL5A1, CAMK2N2, KLHL18, ANKRD50, LRCH1, RUFY2
